Gene lists read by software from the paper's tables and supplementary files (Rummagene). Names were converted to human gene symbols, whatever the organism studied; row order is not kept.

Genes (7): MORC2, SP100, DAXX, RNF4, ATRX, SETDB1, TNFRSF10B
Column: biomolecules-15-01291.nxml-Table_1-Protein_s

Paper: PMC12467877
